Paper: PMC12466229
Gene lists read by software from the paper's tables and supplementary files (Rummagene). Names were converted to human gene symbols, whatever the organism studied; row order is not kept.

Column: mmc2.xlsx-Table_S5-Unnamed_3
Genes (77): ADAMTS13, ADGRD2, ANKRD24, ARHGAP45, ARID3A, ARPC5L, ATF6, BRD2, BSG, C2CD4C, C4A, CACFD1, CBARP, CCDC171, CD1B, CD1C, CDC34, CFD, COL5A1, CREB3L3, DAB2IP, DBH, DSCAM, FGF22, FOXG1, FSTL3, GAPVD1, GBGT1, GOLGA1, HCN2, HDGFL2, HLA-DMA, HSPA5, LHX6, LMX1B, LTB4R, MAPKAP1, MED16, MORN5, MVB12B, NDUFA8, NEK6, NR5A1, NR6A1, OLFM1, OLFML2A, PALM, PBX3, POLRMT, PPP1R26, PPP6C, PSMB7, PTBP1, R3HDM4, RABEPK, RALGPS1, RBM18, REXO4, RNF126, RPL35, RXRA, SARDH, SBNO2, SCAF8, SCAI, SIRT6, STK11, STKLD1, SURF1, SURF2, SURF4, TAP1, TAP2, TTC39B, TTLL11, VAV2, WDR18

Column: mmc2.xlsx-Table_S6-Unnamed_3
Genes (515): AARS2, ABLIM1, ADAM17, ADAMTS13, ADAMTSL1, ADAMTSL2, ADGB, ADGRD2, ADGRL4, ADIPOQ, AGPAT2, AGXT, ALCAM, ALDH18A1, ALDH1A1, ALDOB, AMER3, ANKRD24, ANKRD29, ANKRD9, ANKS1A, APBA1, ARHGAP18, ARHGAP21, ARHGAP44, ARHGAP45, ARID3A, ARPC5L, ASAP2, ASB1, ASXL1, ATE1, ATG4B, BABAM2, BAK1, BBX, BICRAL, BLTP3A, BMPR1A, BNC2, BOK, BPIFB3, BPIFB4, BPIFB6, BRD3, BSG, BTBD9, C10orf88, C11orf24, C2CD4C, C8B, CACNA2D4, CACNG5, CALCR, CALM2, CAMKMT, CAPZB, CARD9, CASR, CBARP, CBLB, CBR3, CBR4, CCDC167, CCDC171, CCM2L, CD247, CD47, CDC123, CDC34, CDK5RAP1, CDKN2A, CELF2, CELF4, CEP120, CEP95, CER1, CFD, CHAF1B, CHKA, CHM, CHSY1, CINP, CLCN3, CLIC6, CLSTN2, CLYBL, CMTR1, CNN2, CNTLN, COL4A2, COL5A1, COL9A3, COMMD7, COPG2, COPS9, COX10, CPSF3, CREB3L3, CRYZL1, CTNNBL1, CUZD1, CYFIP2, D2HGDH, DAAM2, DAB1, DACH1, DACH2, DAZAP1, DDX5, DENND4C, DGKG, DGKQ, DHTKD1, DIAPH3, DIDO1, DNAH8, DNAI1, DNAJB4, DNAJC1, DNAJC3, DNAJC5, DNLZ, DNMT3B, DOCK9, DOP1B, DPP8, DRC5, DRC7, DUSP15, DYNC1H1, DZIP1, EBF1, ECHDC1, ECPAS, EDEM2, EFCAB11, EGFL7, EML4, ENKUR, ENOX1, ENTR1, ENTREP1, EPAS1, EPHA4, EPHA8, EPHB2, ERG, ETV5, EXOSC10, FAM174C, FARP2, FBXO40, FGF22, FHAD1, FOSL2, FOXP1, FREM1, FSTL3, FTO, FUBP1, FXN, GABRA3, GABRQ, GAPVD1, GDA, GGACT, GIPC2, GLO1, GLP1R, GNA11, GNG10, GOLGA1, GPC3, GPSM1, GRHL1, GRID1, GRIN3A, GRIN3B, GRM4, GUCA1C, HACD2, HACD3, HCK, HCN2, HDAC2, HDAC9, HDLBP, HELZ, HEPHL1, HHAT, HIPK2, HLCS, HPF1, HS3ST5, HS6ST3, HSP90AA1, HSP90AB1, HSPA5, HTRA1, IGDCC3, IGDCC4, IKZF5, IL2RA, ILKAP, IMPACT, ING5, INPP5A, INPP5E, IRF9, IRX3, ITGB1BP1, ITK, JPH3, KAZN, KCNE2, KCNH1, KCNJ15, KCNJ6, KCNK5, KCNQ1, KDM4C, KIAA0408, KIAA0513, KIAA1217, KIAA1755, KIDINS220, KIF1A, KLF9, KLHDC1, KLHDC2, KLHL1, KLHL30, KLHL6, KMT5B, KPNA1, LAMA2, LAMA3, LHX6, LMX1B, LRFN2, LRR1, LRRC28, LRRC31, LRRTM4, LSAMP, LURAP1L, LYPLA1, MAB21L4, MAF, MAMDC2, MAN1A1, MAPKAP1, MBOAT2, MDGA1, MDGA2, MED16, MEGF10, MEGF11, MELK, MIDN, MILR1, MITF, MLLT10, MMRN2, MOB4, MOCS1, MOK, MORN5, MPDZ, MRPL15, MRPL50, MSRA, MTA3, MTAP, MTERF4, MTOR, MVB12B, MYLK2, MYMK, NALCN, NCOA7, NDUFA8, NECTIN3, NEK1, NEK6, NEMF, NEUROD4, NKAIN2, NMNAT3, NOL6, NOS1, NOTCH1, NPC1, NR5A1, NR6A1, NRIP1, NRROS, NTSR1, NUDT5, OLFML1, OLFML2A, OSBPL1A, OTOS, OTX2, PACSIN1, PAK2, PALM, PALM2AKAP2, PASK, PAX3, PAX5, PBX3, PCCA, PCDH17, PCDH20, PCDH9, PCYT1B, PDK3, PDRG1, PECAM1, PELI2, PFKFB3, PGAP4, PHLDB2, PIGF, PIGP, PIK3C2B, PIP4K2A, PIP5K1B, PKDCC, PKIB, PLA2G2E, PLAGL2, PLB1, PLEKHA1, PLEKHH2, PLPPR1, PLPPR3, PLXNA4, PMPCA, POLA1, POLR2E, POLRMT, PPP1CB, PPP1R26, PPP1R7, PPP2R5C, PPP6C, PRKCE, PRPH2, PSIP1, PSMB7, PTAR1, PTBP1, PTGFR, PTPRK, PWWP3B, PXYLP1, R3HDM4, RABEPK, RALGDS, RALGPS1, RAPGEF3, RAPGEF5, RBKS, RBM18, RBM3, RBP1, RBP2, REN, REXO4, RGCC, RGS20, RGS6, RHBDL3, RHOQ, RIOK3, RIPPLY3, RMC1, RNF126, RNF145, RNF146, RNF168, RNF186, RNF20, RNF217, RNF8, ROBO2, RORB, RPL35, RPRD1B, RPS6, RRAS, RSPO3, RUNX1, RXRA, SASH1, SBNO2, SCAI, SEC16A, SEC61A2, SEMA3F, SEMA6B, SEPTIN2, SETD4, SH3GL2, SH3RF1, SIM2, SIRT6, SLC25A25, SLC29A1, SLC35D4, SLC35F4, SLC39A10, SLC4A1AP, SLC5A3, SLC7A11, SLC7A5, SLCO4A1, SMARCC1, SMC5, SMPDL3A, SMURF2, SNAPC4, SNED1, SNRPC, SNX30, SOCS5, SON, SOS2, SP4, SRBD1, SRM, STK11, STKLD1, STXBP5, SUMO3, SURF1, SURF2, SURF6, SUSD1, SYT9, TACC2, TCFL5, TECPR2, TEDC1, TEF, TEX2, TGM2, THEMIS, TJP2, TM9SF2, TM9SF4, TMC1, TMCO4, TMEM121, TMEM18, TMEM259, TMEM260, TMOD1, TOP2B, TPD52L1, TPD52L2, TRDN, TRERF1, TRIM42, TRIM9, TRPM2, TRPM3, TSPEAR, TSTD1, TSTD2, TTC3, TTC39B, TTC7A, TTI1, TTLL11, TTLL9, TVP23B, UBAC2, UBE2G2, UBE2R2, UBLCP1, UBR2, UGCG, UGGT2, UPF2, USP25, USP6NL, UTP6, VAMP1, VIPR1, VRK1, WAPL, WDR18, WDR20, WDR25, WDR5B, WNT3A, WWOX, XKR7, XPO7, XYLB, ZBTB34, ZC3H3, ZCCHC14, ZCCHC7, ZDHHC21, ZFAND3, ZFAND5, ZIC5, ZNF521, ZNF711, ZNF839

Column: mmc2.xlsx-Table_S20-Tables_S20_The_differentially_expressed_genes_DEGs_of_HEW_and_LEW_in_the_liver
Genes (18): AACS, ABCA12, BHLHE41, DIO2, DIO3, G0S2, GAB2, GALE, GOLPH3L, HMGCL, LPAR3, PAPLN, PEX5L, RGS8, SLCO1B1, TESMIN, UCHL1, WDR86

Column: mmc2.xlsx-Table_S23-Tables_S23_The_25_genes_contributed_the_most_to_the_hypothalamus_transcriptome_and_serum_metabolite_association_analysis
Genes (19): CLCN6, CLTB, EIF3I, FBXW5, HSD17B10, MRPL16, NCBP2, PGK2, PLPBP, POMGNT1, PPP1CA, PSMB4, PSMD1, PSMD13, PSMD3, SNRPN, SREBF2, TIMM8A, VPS8

Column: mmc2.xlsx-Table_S29-Tables_S29_The_25_genes_contributed_the_most_to_the_liver_transcriptome_and_serum_metabolite_association_analysis
Genes (22): ADCY1, AHSG, AKR1E2, ANKH, ASCL1, CREB3L3, DLAT, FASN, FBF1, FPGS, GALE, GGACT, GPR52, HADHA, HADHB, HMGCL, MATCAP1, NRBP2, PDHA2, RCAN2, SCD, UGP2
